Paper: PMC3165193
Gene lists read by software from the paper's tables and supplementary files (Rummagene). Names were converted to human gene symbols, whatever the organism studied; row order is not kept.

Column: 11259_2011_Article_9489.nxml--Gene_symbol
Caption: The microarray analysis revealed the significant up-regulation of 7**3**  The list of up-regulated genes (↑) involved in angiogenesis and interactions with hematopoietic cells in CMT-W2 cell line compared with the genes pool. To classify the molecular function and biological process in which the genes are involved Panther Database (www.pantherdb.org) was used. Data was analyzed using SAM (Stanford University, USA) software, FDR <5%; Fold change >1,3CCL13CNTN1ECE2NRP2HSPG2IFI44LSEMA3B
Genes (7): SEMA3B, NRP2, HSPG2, CNTN1, ECE2, CCL13, IFI44L
